Paper: PMC11169349
Gene lists read by software from the paper's tables and supplementary files (Rummagene). Names were converted to human gene symbols, whatever the organism studied; row order is not kept.

Column: 43657_2023_121_MOESM4_ESM.xlsx-Sheet1-Ensembl_ID
Genes (116): BASP1, F2RL1, BCL6, HLX, MSRB1, CSF2RB, LRRD1, GOSR2, FPR1, GNG10, ADM, ELAPOR1, C5AR2, NCK2, ZNF800, STX16, MMP9, OSM, IRAG1, LPAR2, CCNJL, ACSL1, PADI2, FCGR3B, MYC, CNTNAP3, RALB, SLC66A2, CXCR2, STEAP4, GLT1D1, DAPK2, CXCR1, DGAT2, SLC19A1, FRAT2, EGR2, ADGRE3, TNFRSF10C, MME, PTGS2, PPP1R15A, ST6GAL1, WLS, LOC400499, ITGAX, ST6GALNAC2, EEIG1, FRMD8, CAMKK1, AQP9, RHOB, DENND3, IL1R2, NCF4, IFIT3, HCAR2, KDM6B, ZFAND3, MGAM, STARD10, PROK2, TREM1, JUNB, CSF3R, ALPL, PLA2G4B, AFF2, FOS, APOBEC3A, CSF2RA, ARAP3, PHACTR2, NIBAN1, PPP1R3B, KCNJ2, DEFA3, MBOAT7, IFIT2, ABLIM3, REPS2, EGR1, RGS2, DOCK5, TTC23, NFIL3, CXCL8, NAMPT, NFIX, HERC5, DYSF, PMM2, LRRC4, TRIB1, BCL3, RBPJ, MMP25, TECPR2, CYP4F3, DHX34, FFAR2, MAP1S, CEBPB, LRG1, CEACAM3, WDFY3, HCAR3, ZDHHC18, DUSP1, CEP19, SOCS3, NSUN4, ADGRG3, YPEL2, PADI4, IFITM2

Column: 43657_2023_121_MOESM4_ESM.xlsx-Sheet1-Symbol
Genes (115): MSRB1, REPS2, HCAR3, CXCR1, CSF3R, RHOB, PROK2, TTC23, HCAR2, SLC66A2, ALPL, NCF4, RALB, IFIT3, NFIX, MGAM, DENND3, PPP1R15A, NAMPT, DOCK5, ADGRE3, YPEL2, RBPJ, HLX, NFIL3, JUNB, PADI2, TECPR2, C5AR2, MMP9, CXCR2, APOBEC3A, GOSR2, NSUN4, IRAG1, FRMD8, STEAP4, CEACAM3, GNG10, PADI4, CYP4F3, BCL3, EGR2, BASP1, LRG1, IFIT2, RGS2, PLA2G4B, ZFAND3, FCGR3B, OSM, FPR1, PTGS2, ZNF800, CSF2RA, IFITM2, GLT1D1, EEIG1, ADM, ITGAX, DYSF, STARD10, LRRD1, WDFY3, IL1R2, CEBPB, CAMKK1, KCNJ2, DUSP1, FRAT2, ADGRG3, ELAPOR1, MMP25, EGR1, F2RL1, NCK2, TNFRSF10C, ARAP3, LPAR2, CSF2RB, MAP1S, ABLIM3, ACSL1, MBOAT7, FFAR2, CEP19, ZDHHC18, PMM2, TREM1, MYC, ST6GALNAC2, PHACTR2, ST6GAL1, CCNJL, STX16, DEFA3, SLC19A1, FOS, DAPK2, AFF2, CNTNAP3, NIBAN1, WLS, CXCL8, TRIB1, MME, AQP9, HERC5, DHX34, PPP1R3B, KDM6B, LRRC4, BCL6, DGAT2, SOCS3
